Paper: PMC3281192
Gene lists read by software from the paper's tables and supplementary files (Rummagene). Names were converted to human gene symbols, whatever the organism studied; row order is not kept.

Column: main.nxml--Batches; main.nxml--Formulation_code
Caption: of the appropriate equations and the correlation coefficient (R) was determined for all formulations (**Table 5**)  Comparative release kinetics parameter of all batches of tabletsF1F2F3F4F5F6F7F8
Genes (6): ATP5PF F2 F3 F5 F7 F8
